Source: Rummagene, which extracts columns of genes from supplementary tables. Genes are given as human symbols even where the study used another organism, and not in the table's order.

Genes (8): GAPDH, MAVS, MYD88, TICAM1, TLR2, TLR3, TLR4, TLR7
Column: 12602_2022_Article_9998.nxml--Primers_sequence
Caption: [35] expressed by arbitrary units. The sequence of primers can be found in Table **1**  List of primers sequence used in this studyGeneTLR2TLR3TLR4TLR7MAVSTRIFMYD88GAPDH

Paper: PMC9643982
